Source: Rummagene, which extracts columns of genes from supplementary tables. Genes are given as human symbols even where the study used another organism, and not in the table's order.

Genes (8): AGA, DNM2, GLA, IDUA, INPP5K, NPC1, SACS, TIPE2
Column: KAUP_19_2128019.nxml--Gene
Caption: many other diseases as mechanistic understanding of the ALR process has evolved (summarized in **Table 2**)  Disorders showing inhibition of autophagic lysosome reformationIDUAGLAAGAGBA1PSAPNPC1GBA1GAKSPG11SPG15/ZFYVE26AP5Z1SACSINPP5KDNM2MTORAKTTNFAIP8L2

Paper: PMC10240999
